Paper: PMC7222197
Gene lists read by software from the paper's tables and supplementary files (Rummagene). Names were converted to human gene symbols, whatever the organism studied; row order is not kept.

Column: antioxidants-09-00307.nxml--Gene_Symbol
Caption: belong to DAS genes, further highlighting the influence of oxidative stress on alternative splicing (**Table 1**)  ToppGene prioritization analysis results. The ToppGene prioritization analysis on known causative retinal dystrophy genes that intersected with most significant DE and DAS genes obtained during the whole transcriptome analysis revealed 19 candidate genes (Bonferroni corrected p-value < 0.05), of which seven had a strong association with training genes (Bonferroni-corrected p-value < 0.01). All shown p-values are Bonferroni-correctedPAX6ACTG1TGFBICCN2CTSHGNAI2LTBP2HNRNPA1GPICD81FTLITGAVCAPZBLTBP3CTSBP4HBMATN2TMEM189-UBE2V1ACADVLCD151CAPNS1CD63RNA5-8SN2RPL3RPS11RPL19SLC16A3UTP14CTMSB4XP6
Genes (27): ACADVL, ACTG1, CAPNS1, CAPZB, CCN2, CD151, CD63, CD81, CTSB, CTSH, FTL, GNAI2, GPI, HNRNPA1, ITGAV, LTBP2, LTBP3, MATN2, P4HB, PAX6, PEDS1-UBE2V1, RPL19, RPL3, RPS11, SLC16A3, TGFBI, UTP14C
